Paper: PMC12807708
Gene lists read by software from the paper's tables and supplementary files (Rummagene). Names were converted to human gene symbols, whatever the organism studied; row order is not kept.

Column: gkaf1153_supplemental_file.xlsx-Table_S2-Unnamed_3
Genes (16): PPBP, MS4A1, CLEC9A, KIT, PECAM1, ITM2C, NKG7, EPCAM, DCN, CLEC10A, BCL6, CD3D, FCGR3B, MZB1, LAMP3, CD68

Column: gkaf1153_supplemental_file.xlsx-Table_S2-Unnamed_4
Genes (18): PLD4, THBD, PDGFRA, MPO, XBP1, CCR7, CD80, GNLY, CD3G, TUBB1, CD14, CD1C, VWF, RGS13, MZB1, TTLL10, KRT18, CD79A

Column: gkaf1153_supplemental_file.xlsx-Table_S2-Unnamed_5
Genes (23): FCER1A, CX3CR1, GSN, ITGAX, CADM1, TCL1A, ELANE, CD4, GZMK, JCHAIN, TNFRSF18, CD27, FSCN1, CD163, TCF4, AICDA, TYROBP, CDH5, PRDM1, ITGA2B, CD8A, CSF3R, CDH1

Column: gkaf1153_supplemental_file.xlsx-Table_S2-Unnamed_6
Genes (23): KLRD1, TREM2, RORC, CEACAM8, CD83, CD8B, S100A12, MUC1, ITGB1, TNFRSF17, BATF3, SDC1, CDKN1C, TBX21, WT1, FXYD2, TNFRSF13B, CLDN5, KLRB1, PF4, CCR7, FOXP3, LILRA4

Column: gkaf1153_supplemental_file.xlsx-Table_S2-Unnamed_7
Genes (18): CD38, KLRB1, CCR7, IL3RA, IL23R, RTKN2, C1orf54, LEF1, TCF7, FCRL5, MARCO, GP1BB, TPPP3, CSF1R, S100A8, ITM2C, MSLN, CCL5

Column: gkaf1153_supplemental_file.xlsx-Table_S2-Unnamed_8
Genes (19): IL21R, PRF1, TNFRSF4, IL17A, IDO1, SERPINF1, LEF1, LYVE1, XCL1, IL7R, NCR3, DERL3, S100A9, KLRG1, ZEB2, ITGAL, BNC1, SELL, CST7

Column: gkaf1153_supplemental_file.xlsx-Table_S2-Unnamed_9
Genes (14): CTLA4, CX3CR1, TCF7, SLC4A10, FGFBP2, CD19, SELL, TNFRSF17, GZMB, POU2AF1, NUCB2, C1QA, IL17F, GZMK

Column: gkaf1153_supplemental_file.xlsx-Table_S2-Unnamed_10
Genes (11): SPON2, C1QB, IL2RA, IL7R, PRF1, RORA, KLRB1, CCL5, GNLY, TCF7, KLRC1

Column: gkaf1153_supplemental_file.xlsx-Table_S2-Unnamed_11
Genes (8): CST7, C1QC, GZMK, FGFBP2, TXNDC11, IL7R, KLRB1, BACH2
